Paper: PMC11263593
Gene lists read by software from the paper's tables and supplementary files (Rummagene). Names were converted to human gene symbols, whatever the organism studied; row order is not kept.

Column: 41419_2024_6863_MOESM1_ESM.docx-0-Gene
Genes (5): IL10 CXCL1 CCL2 GAPDH IL6
